Paper: PMC9664215
Source: Rummagene, which extracts columns of genes from supplementary tables. Genes are given as human symbols even where the study used another organism, and not in the table's order.

Column: Table_11.xlsx-灰度分析-样本编号
Caption: Click here for additional data file
Genes (7): C2 DIO3 F2 C3 PLEKHM1 F3 DIO2

Column: Table_8.xlsx-Table_9-gene
Caption: Click here for additional data file
Genes (18): NLRP1 CASP6 GZMA BAX CHMP2A CHMP4A CYCS HMGB1 TP53 PRKACA CHMP3 BAK1 PYCARD TP63 AIM2 CASP3 CHMP4C GSDMC

Column: Table_4.xlsx-Sheet1-ID
Caption: Click here for additional data file
Genes (28): CYCS CASP1 CHMP6 CASP6 IL1B CASP4 CHMP7 GZMA CHMP2B CHMP4A CHMP4B GZMB CASP8 CASP5 CASP9 IL1A CHMP4C GPX4 BAK1 CASP3 IRF1 CHMP2A IL18 IL6 HMGB1 BAX IRF2 AIM2

Column: Table_6.xlsx-Sheet1-id
Caption: Click here for additional data file
Genes (187): MS4A4A ECM2 GBP2 BNC2 ABLIM3 FAS CLDN1 C1S GPR65 KIF25 LAG3 CPNE5 BAIAP2L1 MSC MFNG KAZALD1 LRRC25 GATA3 LAX1 CACNA1C CDK6 EOMES CXCR3 GFPT2 MFAP4 ABCB4 GBP4 LOXL1 ITGAL FRMD1 DLX2 CD33 DEF6 ABTB2 DPEP2 COL24A1 LAIR1 DDO HSPA4L CDH2 CDCP1 COL22A1 COL11A2 CNTN1 FBLN1 KCNG1 BDKRB2 DNASE1L3 ARSJ MID2 HCK DOCK2 CXCL13 IL2RA BIN2 LTK FAT3 CD37 CD53 DMRT2 CPA4 FHL2 FNBP1 C2 CLEC5A HGF LGR6 FCGR1A CCIN CYP2S1 IL12RB1 GAB3 ADRB2 GLIPR1 HAVCR2 AIM2 GZMA CD82 CD79A CATSPER1 HRH1 CCL8 COL8A2 IL10RA H2BC26 C5AR1 BBOX1 MRGPRF APCDD1 FPR1 GJA5 CD209 APOBEC3G GBP1 EVI2B CGREF1 CRYBB1 LCK CDA APOL1 CH25H ALDH1A1 CLDN23 FAP F13A1 CD8A CFI KLK1 CPE LOXL4 MORC4 FMO3 HIGD1B C3AR1 ARX IL2RG ISLR APBB1IP CD96 CD3E HEY1 LGI2 KCNMB1 GALNT14 LILRA6 LTB DLX1 CLEC7A MARCO CXCL12 CD38 CTF1 ACTG2 CORT CCL2 BAMBI GZMB CYP27A1 ITGA3 ITGAM MBP CD48 CD274 ARHGAP9 ITGA11 BAIAP2L2 CD2 LILRB3 CSF3R LPXN ODAD2 CD5 FUT7 FMNL1 COCH CORO1A CD3G CXCR6 CPB1 MLC1 IFI30 FCGR2A CCR2 BATF GNG4 GNA15 CARD11 DHRS9 GBP5 FOLR1 CD3D ARHGAP30 LILRA2 HCLS1 FCER1G COL13A1 ABCC3 ALOX5AP ARHGAP28 C1R IL10 FCN1 ACTA2 IRAG2 FCGR2B ICOS CYFIP2

Column: Table_7.xlsx-Sheet1-id
Caption: Click here for additional data file
Genes (5): ODAD2 CD79A CATSPER1 CPB1 CORT

Column: Table_5.xlsx-Sheet1-id
Caption: Click here for additional data file
Genes (449): CORO1A ARHGAP30 HCST HLA-DOA CLEC2B MARCO GPR65 ITGB7 EGFL6 IGSF10 CILP CDCA7 BAMBI HEY1 IRAG2 FAT3 CLEC7A GPR37 CCL7 ABCB4 ADRB2 IL11 CA9 CCL3 HSPA4L C3AR1 CD72 CFB INHBE MORC4 CD6 MNDA JPH1 MS4A7 KCNK13 CCR7 AQP9 ASPHD2 DDO AQP3 CYP27A1 MAOB LBP HLA-DQA2 ARHGAP9 MFAP5 C1QTNF7 CLDN1 CHRM3 LGI2 IGSF11 C1RL CHRNA1 DIO3 KLF15 IL32 HLA-DRA FHL2 FABP4 IL15RA FCN1 CCR2 CST7 IL2RB CCL8 H2AC25 MMP28 LIF CYBB CYFIP2 APOBEC3G GNA15 CXCL1 CD36 KLRB1 DNASE1L3 LAIR2 C1QTNF3 CXADR ACSL5 MMP3 GAB3 CA12 HLA-DMA LAMC2 CDCP1 FMO1 CPB1 LCTL CHMP4C CHAD ARHGAP22 MALL IL12RB1 HOXB8 GEM FGFR3 HLA-DMB FASLG ALX3 ADAM8 EMILIN3 ADAMTS4 CLDN14 IFI44L CD300E ASCL1 HAVCR2 CTSS EOMES IL2RA ADAMDEC1 HLA-DOB HAPLN3 GBP1 LGALS9 COL7A1 CCL13 C1orf162 LTK CD163 CNFN BATF CLDN11 CD3E MFAP4 CNN1 LY86 CD80 ITGAM F2RL1 JPH2 CPNE5 CD69 CARD11 DNAH11 GNLY HLA-DQB1 MME GALNT14 DPEP2 ADD2 FCGR2B APOL3 CYP2S1 CD8A CXCL5 ISLR FGF7 ANGPTL2 ITGBL1 BMP7 COL9A3 IRF8 CSPG5 ABTB2 BAIAP2L2 AOAH KLHL6 MS4A6A ABCC3 APCDD1 FBLN1 FAS CACNA1C LAIR1 C5AR1 FOLR1 H2BC26 LUZP2 EVI2B HOMER2 LPXN IL1R2 CDK6 ITGA11 DLX1 GPR171 CD24 CCL21 CPE EDA2R FMO3 HEPH COL22A1 F13A1 CD7 KCNB1 CD38 HSPA6 GBP4 KCNS1 HLA-DQB2 ADCY7 GDNF MAP2 CXCL13 CTSW DLX2 ASPN DHRS9 IL4I1 CCL5 LOXL1 HCLS1 BDKRB1 BTK AKR1C3 IL18R1 MOCOS LRIG1 CD86 ALOX5AP MS4A4A CRABP1 GJA5 GREM1 CCL2 BCL2A1 CUBN ADAMTSL1 FOSL1 JAKMIP2 LTBP2 CD79A HIGD1B CD48 CRYBB1 FPR1 FAP IL10RA LRRC8D AMBN ITGA3 HCK CDA CXCL12 AMPH ADAMTS14 ICAM3 DMRT2 LILRA6 KYNU DPY19L2 HAS2 CTXN1 C2 COL13A1 CDH2 CD209 CLDN23 CYP26B1 GNG4 CAMK2N2 CD82 CD3D KIAA1958 MOXD1 GYG2 CDH15 GZMA MRGPRF EBF3 ALOX5 APOC1 IL7R HSD3B7 GLIPR1 MMP11 DDIT4L FGL2 BIN2 MLC1 CPA3 LAG3 ECM2 COL8A2 ANKRD35 KIF1A FCGR2A IL6 IGF2BP3 COCH CTSG CATSPER1 LCP2 CXCR3 FCER1G ADAM22 GLIS3 CH25H MMP19 ASPHD1 C3 CXCR6 CXCL9 ATP10A KBTBD8 CD300A FNBP1 ABCA4 GPR84 CCR5 CDX1 KCNJ15 ICOS IFITM5 CD53 CD96 MBP MID2 CD14 IFI30 CA3 CHST13 DEF6 CSTA FCER1A CHI3L1 GJB2 FRMD1 CTF1 CCL19 BAIAP2L1 CXCL2 ARHGAP28 FGR COL11A2 ACTG2 KLK1 BIRC3 LYZ LST1 ITGAL CLEC10A KIF25 DLX3 GIMAP5 CXCL10 LAX1 DIRAS3 C1S FUT7 CCL18 GBP2 HSD11B1 HRH1 LILRB3 SYT15 CGREF1 CD2 LILRA5 CD300LF CD5 AKR1B10 KCNMB1 ARX KLHDC7B APOL1 ALDH1A1 GATA3 GLYATL2 LCK BLNK MCTP2 FCGR1A CD274 LY96 LILRA2 CD52 HK3 KLHL4 LOXL4 DKK1 HSH2D DOCK2 CSF3R CTLA4 KAZALD1 CD300C GBP5 IER3 HAS1 ITPR1 IL10 CORT CLEC5A BBOX1 CXCL11 BNC2 AIM2 CNTN1 AOC2 CHN2 EFHD1 MMP7 LRRC25 CHI3L2 ABLIM3 CPA4 ODAD2 HGF CD37 HLA-DPA1 APBB1IP HLA-DQA1 ANK1 ICAM1 MFNG DLX4 BDKRB2 COXFA4L3 MSC FXYD6 ADM HTR2A FLNC KCNG1 BMP6 ANGPT1 ACTA2 DGKI ISG20 GALNT3 CD3G GZMB COL24A1 GZMH MAP3K8 IL2RG CFI ARSI CIITA LTB FMNL1 GFPT2 CCIN ARSJ AXL KCNH3 LGR6 C1R ANKRD22 KRT14 CXXC4 IL1B IL1RN CRISPLD2 CD33
